Source: Rummagene, which extracts columns of genes from supplementary tables. Genes are given as human symbols even where the study used another organism, and not in the table's order.

Genes (1101): CRIP2 PPIC CD300LG SLA2 SDR42E1 ATE1 WDR62 PAX6 YBX2 C1QB NR2F2 RPS2 PLAGL1 RASGRP3 FHL1 TNRC18 ITGB1BP2 GRIN2A FGF9 EDIL3 TSPYL5 TNXB MRTFB SPAG16 ZNF256 ZNF582 ZFPM2 COL9A1 ADARB1 TTC6 CALN1 HCK BTRC GPSM1 CUL3 CARD14 PSPC1 CGA NAP1L4 IL33R ATP2A3 JAK1 PDE9A USF3 CIB3 CA4 PSPN ZNF10 CHN1 FAT3 SSPN KIR2DL4 GPRASP2 NLGN1 MS4A4A BARHL1 RGS12 SCOC TMPRSS11D POMC SERPINC1 CEACAM19 POU3F3 DLGAP4 TSGA10 TPM4 ICAM3 CENPV PRSS21 RNF157 MTNR1B APOBEC3B EML5 CMYA5 DIAPH2 SLC22A15 DACT1 SORL1 UGGT2 IMPACT LILRA2 DRC2 PSD3 KRT14 ETV7 RAPSN BIRC3 VIPR2 ENPP7 MLX PDZRN3 SORBS1 NAAA USP9Y CDH19 DIPK2B GPC2 MAOA ALPP PLXNA2 AMPH ZHX2 HDAC10 DCAF7 RASAL2 ECRG4 CAMKK1 NHERF4 ASIP COL18A1 RNF152 GLCCI1 CRP COL6A1 ADGRL3 HM13 HSD17B12 PDK4 LZTFL1 SLC11A1 RECQL5 RHOBTB2 GUCA1C ENOX2 SNRPB2 NFATC4 PCDHB3 OR8G1 IL22 GRIN2D ZNF91 ZBTB10 RCC1L ASRGL1 GALNT16 BAIAP2 TAS2R40 RNF24 TNFRSF8 SLC35H1 SLIT3 KCNT1 GPR137B CALHM2 MTG2 SRP68 SOS1 GLRB GIPC3 PAX8 SMG6 DISP2 CRY1 CD93 DSG2 ANKH PON2 TLL2 SBNO1 MYCN TKTL1 CRMP1 CNTN4 LATS1 FARP1 CAVIN1 ZFP82 ATP11C MFGE8 ISL1 SLC25A24 IL12RB2 PCDHGB7 MS4A1 MYH14 EDDM3B GLUD1 SELENBP1 NPTN GJC1 C20orf144 TNC STIM1 NRL SMOX RHCG MFAP4 EPHX4 DUSP6 HPCAL1 MNS1 SPINK7 FFAR2 NPAS2 FKBP15 CCN5 LRPAP1 GLI2 AQP6 COL2A1 PABPC1 SMPDL3A ARHGAP42 DRD2 MT1G NLRP8 SLC16A5 SIX3 MKNK1 TFRC LRP1 PLEKHA5 USP16 CHFR ADCY1 IL12RB1 SOCS6 SLC8A3 ARMCX2 C14orf132 GYPA ZNF605 CLPS FEV UPP1 CCDC13 LRP8 CNKSR2 RET IFITM2 BMP5 PVALB SULT2A1 B3GNT7 NID2 KIR2DS5 DLX5 PLSCR4 SAMD9L VAV1 RASAL1 KLRB1 ZSCAN10 DNAH5 H2BC17 PHF8 PSEN1 ZSWIM2 AMFR TRAF3IP3 TDRD6 SIRPA ADGRF3 TRO DGKB GPHN MARCHF1 FANCC CFTR KCNMA1 C21orf58 S100B GLOD4 TNRC6C NR1I3 DDX52 ZACN TRPM4 H2AC8 MEGF10 TRA TEF BDH1 IFITM3 NKG7 KLHL40 HEG1 KREMEN1 POSTN HAS3 KLF7 RORB CR1 PKD1 SIX1 TF TSSK2 ZNF3 KCNB2 ASCL2 SMIM3 DIPK1C HPGD TFPI2 ADORA2A HAP1 CLEC12B TAS2R41 TCERG1L CHD5 GJB1 CPT1A CEACAM8 RERG C1orf21 SERP2 IL10 ZNF614 SEC14L1 PDE4DIP ZNF77 PDLIM7 PLA2G5 ALOX15B PARD3B PVR CELA3A SPAAR DOCK8 CDH6 RDX HBD EPSTI1 ANKRD23 YES1 HS3ST1 CST4 SPTAN1 OR1G1 TRAPPC12 AFF1 LMO3 ADA AREL1 HNF4A WNT3 PCDH9 WDR87 S100A1 CLIC5 ABTB3 RPL26L1 CCNK MYH3 GPR85 MOCS1 DDX4 PYGO1 EP400 OPRD1 COBL MDFI IGSF9 ABR HIPK2 PIGU TINAG CCND1 ITGA6 SPTLC3 BAIAP2L2 ROR2 CHD2 DEFB126 SIPA1L1 CDH20 CD1C ARAP2 EPDR1 CHST11 ASZ1 RPH3AL RSPH14 SLC17A1 CABYR IL1RN IL13RA2 LIPC TSGA13 POU2F3 ALLC NCR2 USF1 ZNF304 AAMDC LCN12 GATA4 FSTL5 NLRP11 AREG MESP2 RIBC1 PREX2 PKP1 COMMD1 NRP2 PHGDH SOX6 GCAT CARS1 DOCK5 RAPGEF2 UPF3A CLEC4G TAAR8 ZNF629 ZSCAN4 OTUB2 TRPM8 TNFRSF19 SPINK5 IL17RB XYLB DDX5 ST6GAL1 IFITM1 DNAL1 KIR3DL2 AFAP1 MACROD1 GUCA1A EPHA6 C1QTNF3 IRF2 EPN2 ZNF503 CFAP43 TNFSF18 TMEM17 SOX4 CNTROB BHLHE41 PCP4 CTHRC1 IDH2 FAM47B CCDC110 LGALS8 MET SLC66A3 NECTIN1 SPIN3 SRC ADGRA3 CDHR5 LTBR USH1C NUDC RNASEL ATP5PO CYP26A1 ELOVL2 COL4A3 ITGA4 TIPARP ITPR3 FGF18 COL5A1 MTAP RPS8 SDC1 RAB4A FN1 SCUBE3 SGSM3 CYP1A2 MAMDC4 SLC6A1 GPRC5B VAPA PLPPR4 LOX USHBP1 PLEKHA1 DDAH1 ZNF395 PRM1 ZNF491 GNG12 CPXM2 DHX58 NID1 ZNF132 PPP2R3A TEAD4 PDPN RND3 SRMS YBX3 NCAM1 GALNT14 FBXL7 ACSS2 KCNK9 GRIA4 ITM2B SERPINF2 ABCC8 BTBD3 SCTR TTN AP3B2 ENTPD4 SRPX PMP2 CORO2B RXFP1 CACNA1E SEZ6L GDF5 LAMA2 CERS6 HGD CPOX MED18 MPP3 CYP2J2 UBE4B RHBDL2 ACTN1 CD69 CCL23 H3C11 UPK3B HERC5 KRTAP1-3 MGP KCNK1 LY6E FOXN4 AAK1 KCNMB4 EMILIN2 CER1 CLEC14A CDH23 ADRA1A RFX4 TLR2 RBPJL TTC21B PSMD4 SRPK2 TPPP2 MYADM MEIS2 CYGB ATP8B3 CEP41 MRPS27 ZCWPW1 PIKFYVE MED25 ST8SIA2 RTBDN RHOJ ZKSCAN7 EVL TLR5 PLA2G2A PARVG TMEM26 H3C3 EPB41L5 DNAJC5G ITGB7 PRKCQ CNTN5 ELMOD2 ADGRL4 PLD4 ARHGEF26 PGC TAL2 GALNT3 BCL2L10 ADAM22 GALNT15 EPN3 KCNG1 FBXO24 MORC4 RFX6 ACAA2 ZNF140 DNAH3 KCNH7 CA14 PTPRM REPIN1 STAT4 CCDC171 AGFG2 MYH11 DDX43 STK35 OPRM1 MMP11 CD68 KRTAP5-8 OVOL1 IGFBP7 CALD1 CCDC197 ZNF75D TREML2 TRPM3 CORO1A IFI6 PCOLCE ADGRG5 PECAM1 SERTAD2 ABCC3 CLTCL1 HDAC7 DLGAP1 ZNF577 SERPINB4 SEMA5A NDUFA2 BID PRKCE ATG10 PRRC2B WNT2B RNF182 SEMA3C ADD2 ASB2 H1-1 OR2C3 ANK1 COCH GLDC NOTCH3 PON3 MICAL2 BCL6B SLC26A8 GRM2 KRT74 GPR107 BHLHE40 NTN4 PHOX2B SSH2 B3GNT6 ATM MUC4 LRP6 CAPZA1 SOX17 PIK3CD FLI1 LPAR2 NEURL2 DMRT2 GPC6 TNNI3K ATP4B ABI2 MAD1L1 LAMA4 MRTFA GATA6 PCSK5 TAGAP HOXD13 LMOD3 ZFP36L1 FOXR1 TRIM67 BEX3 ADGRD1 SCRN1 ORM2 MCF2L GJA3 SYNJ2 CECR2 ARL8B TMEM38A SHTN1 GUCA2A DNAJA4 GNAQ BEST1 SPATA3 KRTAP9-3 RNF144A ZCCHC2 TNFRSF10D CD58 ADAM33 ZNF711 CAPZB S1PR3 HOXB2 SYT12 TLL1 RUNX1T1 RETNLB PRLHR FBXO11 MBD3L2 PAK6 LCN1 SH2D2A LHX2 TMX4 SLC6A17 IGF1R VPS13D SLC39A12 TLX3 ARHGAP32 HS6ST2 SPTBN2 BCAP31 MVB12B ZNF85 OSBPL6 KLHDC4 GSC PRKCB EHBP1L1 ALDOB EYA4 SLC26A7 MOS SOX9 ZNF618 MPP4 CLDN7 L3MBTL4 RANBP10 PTGIS CLGN CRISPLD1 SAXO1 DLX6 FRMD4A BHLHE22 DLL1 SLC22A6 VCL SOD2 KRTAP4-6 ZNF333 SLC37A2 KRT3 RTKN2 SRRM4 CLSTN2 PLXNA3 SLC16A6 SYK TSPAN12 NUDT11 GMIP MYLIP HSD17B3 SEMA6B TUBB6 TENT5A PLEKHA6 NKX3-1 CST6 RHO WNT10B ANXA1 PDE4A OR2A4 UGT8 KIR3DL3 ALDH4A1 GZMB PNMA2 PERP CADPS2 UBASH3B G6PC1 ADAM7 ST8SIA3 TNS1 RSPH6A ZNF239 MESP1 NUSAP1 HEY2 HNF1B UBE2S PHLDB2 CRHR1 RPA4 KCNIP4 NPL KANK2 KHSRP PHOX2A BACH2 NCOA1 PTPN21 GNG11 MAGED4 ARSA NME9 NCR1 EPB42 FABP1 AGAP2 FCRL5 KIRREL3 FBP2 RUNX2 TREML1 DNAJC4 MYO9B KLHL10 CADM1 ADAMTS2 LPL BMP1 KLHL14 SPDYA BLTP1 MUC20 SORBS2 CBS PRDM2 ITGB3 SCML4 GSDME SYT13 DDX3Y S100A6 SERPINB10 CEBPD NMBR TEX13A GAD1 RGL3 SH2D1B ABCA1 CFAP53 IKZF2 TNS4 OR51E2 TINAGL1 PPP2R2C COL21A1 RLN3 SPATA22 FOXP1 CPNE8 TLE1 APBB2 HS6ST3 TTLL3 SPHK1 KEL ADAMTS5 RHAG SLCO3A1 PABPC1L LHX1 NUP153 GAN PRDM1 ARHGEF28 RAB25 MARVELD2 AXL PYHIN1 TM4SF1 ACOX1 PLAAT1 EGFR DMRTC1 SLC6A6 STC1 ARL9 AMN CYP19A1 TRAM1L1 FSTL1 KLHL4 MESD MGAT3 MST1 LCP2 CRX PHLDA1 PPP1R1B MAGEB2 GPR171 SERPINB2 KLRF1 OCIAD2 RDH8 GTF2IRD1 ADH4 KLK10 TEKT1 MAS1 PRDM16 CDCP1 CPXM1 ZAN RAD52 EMP2 LIMK1 SLITRK6 ITGB6 TFDP3 CDH8 SDK2 MPDZ SPDEF LYPD1 DGKE UVSSA TSHR LIFR ROR1 PTGS2 PRKCG CENPN THBD LAT CYP2A6 KCNAB2 MTREX CRYBG2 PCDHB7 PDE3A SYNPR NOTCH4 HLA-DQB1 ABCB5 SLC16A14 MSRB3 RAB6B H2AJ NDST4 PRSS2 FHOD3 PRKCH CD160 GAREM1 COL27A1 AMPD1 HOMER1 FGFR2 PLCXD1 KDM6B CNTN1 CHAT TRPC4AP TRIM36 NALCN SLC9A3 METRNL ZNF554 RPS4Y1 ARSF MSH2 ANKRD37 OPN4 FABP4 BACE2 ASGR1 TP63 JAG1 TEKT3 YTHDC1 GPR21 GFRA2 KRT16 CTBP2 MASP1 KIF21B IGF2BP1 GATA2 MYRF NPBWR2 HIF3A ELF5 CD163 ARSD CALCR BLK RNF130 SPMIP6 NR1I2 FAM9C CCDC177 CAND2 CFAP70 GAL3ST2 NPPB GNAL ZNF521 MARCHF5 VTI1A CYP3A5 SH3RF1 OSBPL1A UCP2 MT3 GABRE AICDA APOC1 CDX4 C3AR1 RAP1A PLA2G2D ZNF74 CLEC10A AFF3 NRGN WIZ PKP2 KIR3DL1 NPAS1 SLCO1A2 F2 ZNF117 IL5 RAI2 GPX7 CHRNA3 PHKA1 CIMAP1D ABCA4 DSG3 PRKRIP1 RBP4 GZMH MTFR2 EDEM1 ACACB FUT8 ATXN1 CAMK2A ACSL6 RS1 SSTR3 ZRSR2 BDNF ACSS1 OSBPL10 PEX26 CLIC6 COL5A3 BTNL8 GPRASP3 SRCAP RIMS4 IGFBP6 SLC6A20 PDPK1 USP2 TFAP2A ARIH1 MEF2C SEMA3A RIN2 NOD2 ITGAD NAV2 ST3GAL1 RASEF RIBC2 FGF8 HSF1 NPC1L1 TAF4 MARVELD1 MAP1B RTN2 GPR15 BTD PODXL ERCC6L2 SAMD9 KLHDC1 PRRG4 MTUS2 DHRS3 RAB40B HHATL ZDHHC19 CPM SVEP1 RTKN PRKAG2 LRRC41 S100A14 ICA1
Column: oncotarget-06-40112-s002.xls-Tabelle1-Gene_Symbol
Caption: lists showing genes with respective elevated and reduced expression intensities of at least 4-fold (**Suppl. Tables 1A**)

Genes (968): GALM TRIM2 LAMA2 GPR87 SLCO4C1 TPR EPAS1 MAGEE2 PNLIPRP2 RNF144B IFT88 DNAJB4 MYOT SLC35D2 NAV1 RBFOX2 SLC2A6 CCL19 OLFM1 EYA2 PRG4 PTPRO MCFD2 PBX1 LAMB3 PLEKHA7 TBX5 FAM20A CSRP2 ECM2 CLCN5 COX5A GSTO1 ENTPD7 SULF2 IBTK GRIK2 CAGE1 NR1D2 TCEAL9 TPM2 ARSJ LMOD3 CHST9 TRAF3 TTF2 TMEM59 MITF TENM2 SULT1C2 VCAM1 PDZK1IP1 GPR39 KCNA2 EPB41L3 BMAL1 MYO3B ZDHHC14 POU1F1 HIVEP3 METTL9 TSPAN5 HOXA13 ATXN7L1 RTKN PDC FCGR2B MAGEA9 NRG3 COL22A1 FGFR2 HMGCLL1 ICE2 KLHL24 RCAN2 RASGEF1B TNKS2 CYTH3 PLAAT3 COL4A2 MLIP TBC1D8 SERPINB9 CDIN1 C1orf21 CD40 RRAGB HOXC9 OMD CCDC6 AK3 BLZF1 HAS3 SSX1 RHOH DOCK9 CA10 CDH26 CTAG1B CADM2 HEPH MTMR1 THEMIS ANGPT1 ETV5 TTC16 RARS2 ACTN2 DZIP1 HLA-DQA1 PLCL1 IL7R WDR17 RGR TCF12 SI MINAR1 DGKG FLT3LG AMPD3 DPP10 NBL1 RANBP17 DEPP1 SFXN5 OGFRL1 NAV3 MLANA PAX5 GREM2 ESR1 TSPAN3 EIF4A2 RAB31 DUSP10 SYNPO2 SPAG17 ZNF214 ARL4C ZNF226 TAS2R10 PDPK1 CCDC50 DDX3Y WWOX ZNF280C SNTG2 SLC6A2 IL1R1 ALPK2 NMRK1 ZNF286A ZNF529 ARID5B RAI14 CAPN6 TTC29 RGS13 PRLR CAPS2 OR2J3 TAF13 NLGN4X CFHR4 AKR1C1 SIM1 BMP1 TBL1XR1 ENKD1 TFEC SH3GL2 LUC7L2 CDKL5 TAF9B LY96 MUC20 NMB SHTN1 RORC FCER2 PALS1 SULF1 FKBP1B ALOX5AP PLAT PPP2R2C CD24 KCNJ5 PTPRJ INTU G2E3 GAD2 NES PPOX PPP1R17 CAMK4 ACKR5 GALNT2 THNSL1 ZNF80 MIS18BP1 NEDD4L EPHA3 TNS1 MICAL3 KIAA1671 BEND7 NPAS1 CLEC7A OPN3 TMEM200A ARHGEF6 AIM2 MYBPC2 PIWIL4 IL3 FAM135A ANXA3 NFIA MICU3 MYO5B TENT5C ANKS1B ADAM12 ZNF569 PRKD1 DNAJC5B ASAP1 ERG CCDC125 RGS1 CXADR TRPM1 FOXA3 GRHL3 ZNF532 GIMAP6 ZNF555 MAGEH1 CLMP PFKP TFPI KDM1A SLC13A3 CTAG2 PLAC1 ZNF227 TPO PGLYRP4 TPST1 REEP3 PSAP AK1 NR2F1 ATL2 ARFGEF3 SLC6A8 ZFHX3 CDC42EP3 SELE KIFBP IL18RAP PFKFB2 LST1 ZNF215 AKAP6 CD44 MAF HSDL2 IL12B DCN CDH4 DUSP16 IL6R CKAP4 KCNV2 KCNMA1 DPP4 FRMD3 CYB5A ABCD3 IFT74 ZFP36L1 LRRC8B EPB41L4A WHRN CYP4A11 IGFBP2 TBXAS1 CA9 MAGEA6 SNRPE RP2 RNF40 COL11A1 SLC22A7 ADGRL2 RRH FBN1 EQTN DEPTOR TMCC3 NUDT16 MAPK1 CAV1 MARK1 STOM HSPA1A PAGE1 RNF135 ZNF230 PLA2G4C NEXN NPAP1 ARSD SNX18 DIP2C DOCK2 PAN3 NPDC1 MEGF10 SCML4 SQOR PPP1R11 SC5D ANTXR1 TRIM9 RBM24 IGFBP4 SLC8A1 FGF1 UBD FBXL7 GPR158 PPM1F FAT3 LHFPL6 ARRDC4 PI15 FANCB ALPK3 BRSK1 PALM2AKAP2 MRTFA TRIM16 AFF3 MCAM RORA CDS1 HSPB6 GPR34 CORO1C FAM13A LYST SLC19A2 SELENOM ZNF117 IPO9 TWF1 HSPB1 STARD10 B4GALT6 GCFC2 TCL1A KCNK6 AKR1C2 REPS1 OR7A10 C9orf72 GABRG2 BEST3 PMCH ACHE CYB561 UTP6 TEX9 KCNE2 QPRT ADAMTSL1 ADAMDEC1 KCNJ3 CLMN LAG3 ZNF479 CDH12 PRAF2 CDC42BPG HOXC6 GPER1 CRYL1 SERPINA2 NEBL CEP15 MAGEA1 ACTRT3 KIAA1217 PTP4A3 ABLIM2 ATP9A NRG2 PRUNE2 SPARCL1 FANCD2 SESN3 CD274 RASSF4 CCDC7 ABCA8 ERC1 MECOM SYTL4 PANX3 ABAT ERAP2 GPBP1L1 MAL2 PDE10A ADIPOQ TCF7L2 MAP4K4 COPA THPO RAD51B DAB1 C10orf90 IL2RA NT5E RAB13 EPRS1 STXBP6 PTPRE ASB9 LRCH1 ZDHHC13 TFE3 ST6GALNAC6 BMERB1 ACP3 RGS3 ST6GALNAC5 BIVM CD163L1 RARS1 AFP NPAS3 PTPRB TNFRSF25 GPD2 PDGFRA CELF2 PRICKLE2 CD74 GRK5 UBE2E1 UGCG ARMCX4 NAP1L2 CASP1 TMEFF1 RNF6 ZNF540 LAMA3 SYNE1 DNAI7 CTNND2 RPL39L ZNF485 IL26 P2RY12 FSIP1 ZNF573 SERPINH1 CNTNAP4 MPP7 ATL1 KLHL22 STAP1 KCNK3 PTPRCAP KRT40 CYSLTR1 SAMD3 TEX15 PCCA CLDN14 CTSH CXCL12 CCNC SERP2 MLXIP SPATA6L CYP4X1 UNC13C CDC37L1 FOXP2 NRXN3 PHACTR1 UBASH3A DCDC2 MRPL20 DMBX1 TRA RAD52 IL23R SLC35G1 SLC44A1 ZFAND4 AIG1 CYP51A1 YPEL5 LMAN1 ZNF567 SSX2 VPS8 SSX3 ZNF160 CPD NAP1L5 FNBP1L CYP3A43 PTPRR YTHDC1 ENTPD1 MOB3B SIT1 RAPH1 DNAJB5 GALC MB RRAGC HIP1 IL1R2 SCN9A SPAG6 TLR1 CAVIN2 SNCAIP FCGBP PTPN3 CD3D PTGS2 DUOX1 LAPTM5 SRGAP3 NEDD9 GRAMD2B AOPEP ABCC4 DPP6 CPNE4 KHDRBS3 LACTB PARD6B LRCH2 ENC1 SQSTM1 FCHO2 RLN1 DNAH6 ZNF32 CCL2 IPCEF1 GPR161 SLC22A1 GPR65 PRIMA1 TENM4 PCNX1 ITK FABP6 SLC4A10 MBL2 IL1RAPL1 DDR1 TRIB2 MAP1LC3A NUP133 RIMS2 CPM TTN PPP2R2B PLN PEG10 CASP8 BCOR ZNF471 DMRTC2 VWA5A FADS1 TTC39A HORMAD2 PYCARD PLAAT4 MTSS1 ALS2 HMCN1 BCL2 ATP6V0D2 IL6 KLK13 GBP1 GALNT5 FREM2 LMO7 AKR1C4 BBX LDB2 GRM1 GNPNAT1 MLLT11 ZBED3 PRKACB COL1A1 AJUBA GHR ZNF622 SLC16A2 VAV3 PDCD1LG2 COL18A1 PTX3 NLRP5 DHRS9 ZNF585A SCN2A PTGR3 CAST BEX2 IVL PLEKHO1 EPB41L4B PTGDR ATP13A3 MRAP2 DISP1 AKAP13 NOSTRIN IRS2 ITGB2 CAMK2B GPM6B CHMP1B DNASE1 SSX4 PLPP3 RIC1 COMMD10 PTGER3 ZNF492 SLC43A3 FOCAD OR1A2 GPRASP3 ULBP2 ZFP37 HLA-DOB GRK4 ADRB1 SORD DNAJC12 SPHK2 EFNB2 PCDHB6 NPAS2 MAGEA8 CEP85L FOXE1 PTPDC1 NAPSA BLNK ERCC6L2 TLN2 KCND2 SPOCD1 NRP1 NTRK2 UPB1 HHAT GNAI1 FBXO38 FNDC3B ZBED2 TESPA1 ANO3 GLYATL2 AIPL1 AMIGO2 SRP54 LMCD1 LRRFIP2 SERPINB6 PDZD2 RGS5 SERPINA1 DNM3 IGF1 RRAS2 ITGBL1 NFIB ZNF222 ATP2B4 PIAS2 CPA6 IFI16 ENTREP3 HLA-DQB1 KIZ PLD1 DDR2 ZDHHC21 TIMP1 ZNF19 PIK3AP1 MED13L DDO SEC31A BTG1 ERLEC1 ST6GAL2 ENTPD5 CLEC16A CEP350 LTA SPIB ZNF345 CCDC80 STBD1 GNG10 CORO1B ZNF875 ADAD1 SMN2 HS3ST3B1 AMMECR1 SOWAHC CFH OPCML SARDH SGPP2 AMELX HLA-DQB2 ERP44 PRKAR2B CLCN4 SH3TC1 FRG2 PDE4B PLXNC1 EDNRA SLC2A5 GSN SBF2 MYH15 IL13RA1 C7orf33 PALMD INHBA CREB5 SCAMP1 CHODL ZPBP R3HDM1 RCL1 PRSS55 ALDOC VIP JDP2 CYP2U1 MEOX2 PARD3 TMPRSS3 CCRL2 MAPRE2 GLRB LACTB2 MDFIC IL15 NRCAM CXCL11 CACNA1G STRC STYK1 DESI2 GCNT2 TDO2 LIPE LY9 TMEM9 HYDIN ADAM19 RBMS3 CNTN3 UTF1 PGBD5 KY ZNF804A SDR16C5 IL9 CDH1 PPP1R12B NRXN1 NQO1 DNAAF4 HDAC9 ITGA7 NCOA7 CALHM5 USP8 PDE3A SLC6A14 FKBP3 BSND PASD1 FGF2 LRRTM2 SLC1A3 TSPAN7 CDK14 RCSD1 GAMT CSF2RB TPTE PAPPA MAFF STAP2 VLDLR NLRP3 PTGER4 HECW2 YTHDC2 DSE FLT1 DNAJC15 BECN1 FERMT2 STK33 ATP6V1G2 ASPN PTTG2 AIFM2 ZNF443 YPEL3 CR2 PPEF1 MTURN ZKSCAN4 TGFBR3 RRAD FBXL17 OTX2 CAMTA1 MLF1 ZNF383 HGF RLN2 PRAME MYO5C PHEX SMPX RGS2 CHD6 SEC16B PLCE1 POSTN TRHDE CYTIP KMO TCF4 SLC9A9 PTRH1 GNPDA1 BNIP3 ARHGAP21 PPARG ATP7B WWTR1 NUCKS1 ARMH4 OLFM3 UBE2D3 ENAH ZSWIM6 FOXP1 JAZF1 FKBP9 HNRNPLL HLF MMP12 N4BP2L1 ZNF441 SERPINA12 CASK TFRC RUFY2 GPSM1 PLA2G7 ANKRD30A DCT FCRLA SHPRH DDX17 DNAJC24 PPBP LITAF SERPINF1 SLC1A1 BAGE THBS1 ARHGAP6 ACKR3 FUBP1 MAP7 FOXF2 SORBS2 CDC42EP5 NFKBIZ ARHGEF11 TUFT1 LEF1 PPARD SYT11 ZNF83 RAB29 MUC19 AQP4 OLAH NUDT12 TDRD9 SLAMF7 RPL4 EXOC5 MID1 TSPOAP1 CD109 ZNF84 MBNL2 ZNF831 MPZL2 STK38L NR5A2 CPS1 MSR1 LOXL2 SGK3 HLA-DRB1 AGGF1 LRRC19 RIT2 PPFIBP1 TCEAL4 NLN CAPG PDS5B SCYL2 CEACAM7 CYP1B1 B3GLCT PRMT8 CSTA ANKMY1 AFAP1L2 CLIC2 GNG2 RAB11FIP4 MSRA CDC14B COL4A5 TIMP4
Column: oncotarget-06-40112-s003.xls-Tabelle1-Gene_Symbol
Caption: with respective elevated and reduced expression intensities of at least 4-fold (Suppl. Tables 1A, **1B**)

Paper: PMC4741883
